Gene lists read by software from the paper's tables and supplementary files (Rummagene). Names were converted to human gene symbols, whatever the organism studied; row order is not kept.

Genes (13): APAF1 BAK1 BBC3 BCL2 BCL2A1 BIK JUN JUNB JUND MAPK8 MCL1 NFKB1 TP53
Column: molecules-23-00940.nxml--Node2
Caption: interacting with the selected 12 active ingredients of Panax notoginseng (Burk) F. H. Chen (**Table 4**)  Main predicted target information of Panax notoginseng (Burk) F. H. ChenBAK1BCL2BCL2A1BIKJUNMAPK8MCL1NFKB1TP53APAF1BBC3JUNBJUND

Paper: PMC6017639
